Paper: PMC5940223
Source: Rummagene, which extracts columns of genes from supplementary tables. Genes are given as human symbols even where the study used another organism, and not in the table's order.

Column: pone.0196929.s003.xlsx-S1_Table-Unnamed_1
Caption: candidate targets of miR-200b and miR-200c, respectively (fold-change > 2.0, t-test; p < 0.05; **S1 Table**)  The list of immunoprecipitated (IP) genes were two-fold greater in SH-SY5Y cells transfected with miR-200b or miR-200c than in NC cells (t-test; p < 0.05).(XLSX)  Click here for additional data file
Genes (223): PPIP5K1, NOP10, TSN, TES, TMEFF2, ATMIN, FNBP4, NANOS1, CLIC4, ZFAND6, RIMKLB, LPCAT2, TAF1A, SNX6, TTC5, THAP2, CYB5D1, KIAA1671, CFH, PCNP, VSIG10, SRSF1, ZNF879, FHOD1, MRPL15, RLN1, CNEP1R1, MXD3, STX17, MIER1, FBXL16, DAP3, YEATS4, SCGB1A1, RGS5, GPN3, TVP23B, SLC25A51, BCHE, SPIN1, XKR8, SGCE, OXR1, TSPAN19, UBXN8, CHN2, CNN3, MED30, KDSR, AK9, TRNAU1AP, EHD1, AHCYL2, FIGN, FADS1, AMN1, NDUFB5, KRT80, LRRC8D, KANK2, DUSP23, VBP1, MBIP, C22orf39, MICALL1, FBXO22, GET1, CHCHD1, ZFPM1, BET1L, TMTC2, TMEM14B, EXOG, TUFT1, APEH, PCDH20, VLDLR, SELENOT, WBP4, UGP2, G3BP1, COPZ2, ARL5A, UBXN7, RWDD2B, DNAJB5, MOCS2, SYNE4, C4orf46, PPP2R1B, EID2B, SLC38A2, MGMT, JUN, ST6GALNAC3, CDR2L, C21orf58, EI24, MLLT10, PPP1R3D, ABAT, CD47, TIMP2, PIGV, CGGBP1, ZEB1, MED18, SERINC3, QKI, CFL2, KRABD4, ZNF610, AMOTL2, TMEM14C, TMEM266, DGKA, ZNF302, PDCD7, SURF4, RPS6KB1, GAL3ST1, MED10, SF3B5, LRRC8B, MYZAP, PDGFC, YIPF5, NAMPT, TMEM17, RCAN1, RAB35, TCAIM, PDE5A, WDR74, INHBE, EPOR, MTAP, CNIH4, SERF2, MAPK7, GXYLT2, MAP3K6, SMCO4, PCLAF, TMA16, CNOT8, IMMP2L, CHAC2, PRDX2, MBOAT1, PIERCE1, POLR2D, ATP5MJ, PAXIP1, ATP6V1D, TMX4, POM121L2, ZSWIM1, EPS15, RPAP2, RND3, SH3GLB1, ODC1, SIRT1, POGLUT2, SHCBP1, ATAT1, AMBRA1, WSB1, PRSS8, SUCLA2, TMEM147, PPIG, NDNF, IQCK, SNAPC5, KLF6, IER5L, WDR5B, ZBTB35, ARHGEF25, ETNK1, RRN3, OTOF, NUDT13, SMIM3, NOL12, KPNA5, DZIP1, SKA1, RPL23, MUL1, AP1S3, CRTAP, TCTN2, KTI12, CCDC90B, MRS2, TUBB, CTSC, SLC36A4, CSGALNACT2, NECTIN4, CRKL, NRXN1, DIXDC1, BTBD10, HMGB3, CPOX, DNAAF4, INTS7, TNFAIP1, EPS8L2, ZSWIM4, ISOC1, PSPH, NDST3, RNF130, ABHD17B, INTS8, PARL, ERMARD, FASTKD3
